Paper: PMC11944724
Source: Rummagene, which extracts columns of genes from supplementary tables. Genes are given as human symbols even where the study used another organism, and not in the table's order.

Column: pharmaceuticals-18-00431.nxml-Table_1-Regulated_Gene
Genes (22): AHR, AJAP1, AURKA, AURKB, BCL2, CDC45, CDK6, E2F2, EGFR, EZH2, GABRA1, GABRB2, HCN1, HOXC10, HOXD4, LTBP1, MMP9, MYBL2, NEUROD2, POSTN, STC2, VEGFA
